Paper: PMC5559791 (part 1 of 2)
Source: Rummagene, which extracts columns of genes from supplementary tables. Genes are given as human symbols even where the study used another organism, and not in the table's order.

Column: 12864_2017_4035_MOESM3_ESM.xlsx-Array_Main_Effect_of_Genotype-Unnamed_1
Caption: microarray study provided significant gene sets from three contrasts: the main effect of genotype (**3**)  Differentially expressed (DE) genes identified by time-course microarray analysis of abdominal fat in HG and LG cockerels (1-11 wk). A Microsoft Excel file containing three worksheets representing the main effect of genotype (G), the main effect of age (A), and the G x A interaction. The G, G x A interaction and combined unique (G plus G x A gene lists) datasets were used for Ingenuity Pathway Analysis (IPA). (XLSX 484 kb)
Genes (208): AQP3 MT-CO2 CREG1 TLK2 MED27 SAT1 CDS2 FN1 MT-ND4 MLLT6 FAAH MAN2C1 XYLT2 TM9SF4 CLTC SEC31B SUPT5H MAN2B1 PHPT1 MT-CO3 SLC32A1 PWP1 MYO1D UQCRB PGRMC1 ARFGAP3 MT-ATP6 MT-CO1 C1S GSTA2 SLC35E1 ALB GPC4 HTRA1 USP2 MGST1 GOSR1 MYO1C SLC25A34 FADS2 HSD11B1 SUSD4 PRXL2A ABHD3 LDLRAD3 CDC42BPA ANGPTL3 ICOSLG SPG7 MTTP TAGLN GPD1 IK SLC38A4 CRY1 MAN1C1 VCF1 RPL18 ATP1A1 GCLM SEMA3C PPP1R9A FNDC1 LPAR6 UBE2D3 MAK16 TJP1 FOXG1 CEP290 POMT2 MT-ND6 SIK1 FBN1 PDP1 HPS4 OPTC MT-ND5 ABAT CAD CRY2 NIPA2 ZFHX4 RETSAT MPC1 USP48 MR1 ROCK1 B2M FGFRL1 PPIL4 WWP1 MALSU1 TMEM115 MT-CYB TGM2 PLEC HCN2 PRDX4 SOD1 GFRA2 GAPDHS PLS3 MEI1 ZMYM4 RBPMS FTH1 R3HCC1 APOA1 CTSB MGST3 WBP11 HSPD1 KATNIP COL1A2 NECAP1 ANXA1 SCD CLOCK FAM20C PIGC FASN P4HB ADGRA1 CHAD ATP6V1D ATF1 NFASC SETD2 HTATIP2 MYH9 AEBP1 PCMTD2 ARID4B MT-ND2 DCAF11 CLCN7 IER5L HNRNPA2B1 CASQ2 COL6A2 CHERP TBL1X ABHD12B ZNFX1 CCDC80 FZD1 CLSTN3 ECM2 ZBTB2 FHDC1 PTGDS TIMP4 ACTR1A SH3BGRL MT-ND1 POLR2B VWCE TTLL11 PRELP N4BP2L1 ACSF2 SNRK ACAD11 CTDSPL ALDOB RPL18A ENPP3 VAMP3 BEND7 PDXP SLC6A4 CSNK1G2 SRSF3 GFAP SGMS1 SAR1B RTN3 PNPLA2 SESTD1 CASKIN2 SH3GLB2 MXRA7 DARS1 HK1 SMIM15 EXT2 GRIK1 POR GOT1 MEMO1 LRTOMT WBP2 PDS5A MGLL RNF111 RAP1GDS1 DGAT2 PICK1 SLCO2A1 ADRM1 ASAH1 CALR CCND1 UPF1 ENSA ALDH9A1 PRDX6 EXOC4

Column: 12864_2017_4035_MOESM3_ESM.xlsx-Array_Age_x_Genotype-Unnamed_1
Genes (525): COL1A1 E2F4 PHF5A THEM5 CORO1C SCFD2 RPL31 CTSC PCNX1 RNPS1 MAVS RPS2 DPY19L3 ELMO2 ZDHHC8 COL4A2 NPRL2 HDAC8 SELENOP CCDC33 MAP4 FAT2 CDKN1C HPS4 THBS2 CPN1 DDX39B CD83 DYNC1I1 STAT4 LRRFIP2 GLUL SPTAN1 RAD9A RPL7A LUC7L IGLL1 CHAD MUC20 MYL1 PRELP GCAT HOMER3 MIDN SYNGR1 PIGK CEP68 PKP4 IDH2 ZBTB25 CREG1 EIF2AK3 N4BP2 ATP5F1C SMIM15 MYCBP2 ELOVL5 ALG5 ZDHHC12 FTSJ3 STUB1 BLCAP MRTO4 ARHGEF5 PSME3IP1 NPHP1 HMGN5 PSMD9 HSP90AA1 NEK6 NSMCE3 MAPK8 LAMA5 CRISPLD2 LZIC ERGIC1 NRP2 ATP2B4 GNL3L ZBTB10 PCYT1A EXOC2 DNAJA1 GEMIN2 PPP5C SERPINA1 PPL ID3 RPL18 RPL5 CDKN2AIP IGFBP2 VAMP4 MED27 SDHD LYG2 WBP2 MAP1A INHA LMTK1 CSAD PPARG ATP8B2 LIMK1 DNAJB5 TK2 ARIH1 PGD PLP1 RPL3 TTC16 SLIT3 ATP5F1B DRG2 PLCG1 CHGA NDRG1 SOD3 ME3 GCK DNAL4 C18orf32 F11R NARS2 ZNF282 ATL1 CD164 DIO1 RPS8 EIF4EBP1 THBS1 HMGB1 ZKSCAN5 CCT7 RPL4 SLC8B1 TRIB2 DBR1 PRSS23 SH2D1B CCDC28B KATNIP KPNA1 RPS7 FSCN1 CEBPZ HSPD1 MXRA7 ARF6 ADAMTSL2 EBF1 COL6A2 STK10 TAPBP KIAA0513 AP1AR ALDH1L2 NPM1 GET1 TOMM22 MAPKAP1 USP14 CRY1 PRKD1 SETD9 RPS17 RTN4 TBC1D4 KRT85 XPR1 TNFAIP2 SLC1A6 GPR183 PNPLA3 PIK3C2A VHL ACTG2 RTN3 ZNHIT6 TSPAN12 C1QTNF7 MFAP4 TOP2A TUBB TXNDC12 PIGR ENPP4 TCF7L2 ATP6V0E1 RAB1A SNX1 ADNP2 RPSA OXA1L U2AF1 ENPP3 NPTN ACTB PSMD13 LAMC1 PABPC1 CPAMD8 PPARD TMCC2 TCEA3 IGF2R HSD17B4 SVOPL ARL6IP5 POSTN CEBPA AOC3 UQCRC2 COL1A2 PRPF4 PID1 CRYZL1 SRSF1 FCSK CARMIL3 SDHB SPATA20 HYAL1 OXR1 ETHE1 TMEM131 STMN2 COL6A1 MYH10 ADGRA1 SPG7 ANTXRL ADCY2 KRTAP5-5 ST6GALNAC2 TRIO MKRN1 OSBP NRDC HBG2 TRIM47 ACYP1 LAMA4 UNC5A LELP1 TRPV3 SCARF1 ACSF2 DEPTOR ELMO3 OAZ1 IL11RA TPP1 TPM2 ZNF365 ZNRF4 SS18L2 CD36 FDFT1 SLC6A9 KPNA2 GRIK1 ME2 MPV17 MAGEE1 RAN RNF10 APBB2 ALDH8A1 FOXG1 ACSS2 QKI C4B GALE PDS5A MYO1E NUP205 IRS2 SLC25A13 ANKMY2 SPINK5 HCLS1 SIN3B AIDA CYC1 ANXA5 ATP11C DAP3 ANAPC7 ABHD3 PRKAR1A SNX6 WFDC1 IARS2 ASS1 VWCE ATP6V0D1 NFYC BCL2L11 FTH1 UPF1 HLA-B PLPP3 SNTB1 HSPE1 KANK4 DNAJB6 CLN6 SLC47A1 PCK1 TK1 FBXW7 NUP214 COL6A3 ASAH1 PGRMC1 CHD2 C1R SRCAP WNK1 CLPP PPP2R5A C1S ABCC5 TIMM9 COL3A1 ARHGAP25 PPP1CB WARS1 R3HCC1 CHERP SLC27A1 DSTN REL GSN RP2 ACTR2 ATP6V1D C2 TIMP4 LTF CAND1 TMEM168 ARHGEF37 CA9 EXOSC2 STAM2 SLC22A3 RABIF COX7C SYNDIG1 PLCL2 RPS23 WBP11 STBD1 XPOT RP1L1 VIM CLDN2 GLS OASL TMEM115 JCHAIN NISCH MGAT4B MED6 TNS1 IFIH1 DNMBP ACSL1 ST3GAL6 ARF1 HDDC3 LAPTM5 SETD7 RIC8B ODF2 PDK4 CHD4 KPNA3 FN1 NFIA PPP4R2 GTF3C3 NQO2 SSRP1 KLF5 UQCRH GFAP CD276 SAMD11 PPIL4 TMT1A KDM6A HACD2 USP16 PODN DPYSL2 INSIG2 DDX3X BCL2 NT5E ALB ARL1 RETSAT SIRT5 ITGAV ARGLU1 COX10 SERF1A UHRF1 ACAT1 PPP6C SHC1 FKBP1A PPP1R9A CHMP6 KCNC3 MAP6 TDRD7 MT-ND1 RASSF1 POLR2A NT5DC4 PIGP CMPK1 SH3GLB2 RAPGEF5 KDM2B RPL15 BAG4 LPL DTX3L PTPN23 GNB1 EFR3B CYP17A1 ERAP1 BLMH MT-CO2 SPARC MYH11 TF CCDC71L APOA1 FABP4 PDE9A CISD1 KPNB1 COPG1 CLK2 LIMA1 PLS3 MATK C3AR1 PNPLA2 GBP1 SHC4 KMT5A RPS24 SCD NIPAL3 BCLAF1 CD99L2 GPAT4 HSD11B1 MMUT SMYD1 ARL6IP1 EEF1B2 MAN2B2 AKR1B10 ECM2 MT-CO1 VLDLR MYOM2 ENG STAB1 SHPK KRT222 EPS15 PWP2 CNTNAP1 CSNK2B PRKDC SGK1 KLF13 PLPP1 CKB PEX19 OLFML2A PLG CD244 COBL PRRT1 AGPAT5 NONO HTR1B VPS26A TIA1 STYK1 MMP10 MEGF6 KLF2 CDH5 SGTB B2M WDR45 ALKBH5 ACP2 CAT ITM2A CHSY1 DPM1 TMEM119 ENPP2 DCAF8 CDC42 FBXO48 EHD3 ALDOB KCNG2 PCF11 MT-ND5 COX6C

Column: 12864_2017_4035_MOESM3_ESM.xlsx-Array_Main_Effect_of_Age-Unnamed_1
Genes (1295): SPIN1 DNAJA1 WLS SRI COBL PDE4DIP WSCD1 NCOA6 SLC7A6OS VTA1 PDCL3 PSMA7 KRT222 CRIM1 ATP8B2 UNC13D EMC2 DEGS1 CHID1 COL4A6 MBTPS1 LAPTM5 TXNL1 H2AC25 DDX52 MYLIP PODXL JPT1 HDAC2 SEMA3D AKR1D1 SCAF11 LMTK1 GCAT CYTH1 CRADD GYG1 RNF19B TNFSF10 TNIP1 DPY19L3 HGS TSPAN3 MESD ZCCHC17 TLR3 PRPF8 RPS9 BAHD1 SYVN1 USP14 CMPK1 CAP2 ATP11B HBA1 SPTAN1 ANAPC7 SLC44A1 MR1 AHNAK FGL2 NT5C3B WASHC3 METTL6 PPP4R2 IK TCF7L2 PNRC2 STK25 MAPRE1 COG1 PSMD13 JADE2 PSMC6 BRD4 PALD1 GORASP2 VAMP4 THOC1 SNX13 ARHGAP25 SNTB1 SH2D3C IL11RA PIAS2 GNAL KCNV2 FZD9 ALDH2 HADHA SCAI FAM177A1 SOX7 PPP1R21 XPR1 PCCB FAM219B EIF5A2 TRRAP DNMBP AP2B1 WBP2 PCF11 BRD2 DDB2 CORO1C ROR2 EPAS1 FAM171B FBXW4 CORO7 POU6F1 TGS1 FKBP3 RPF2 NISCH WFDC1 SLC27A1 NDUFA11 PIK3IP1 EIF4G1 CCT2 GPD1L ABHD5 WDR45B FNBP1 MVP PSMC3 CACNA1B NDUFS3 WWC3 HDAC4 STMN2 HPRT1 P3H2 LPCAT2 TNIP2 RBL2 BSDC1 PHF21A KHDRBS3 ARHGEF6 CD99 ATN1 EPN2 SLC25A46 SLC7A3 SEH1L MXD4 ASAH1 IGFALS TOB1 BCL2L13 PON2 ELOVL1 ZNF830 RALGDS PAFAH2 CD74 EMC1 APH1A FDFT1 MYH1 SRP19 NKAIN4 ARAP1 SERBP1 DUSP8 KIAA0513 ALDH3A1 DOLPP1 TMEM14A MMD SNRK WNT5A LRIG1 GPD2 ABCC3 GABRA1 AP1AR HMGCL MFGE8 RPS2 F10 BAG4 CBR1 C1R SLC39A11 YTHDC1 EBF3 KLHL40 CEP70 DNAJB14 BBX MTG1 CHM AFAP1L2 GLO1 GPC1 S100A10 CNOT11 PCMTD2 PISD ADAT1 PKP4 UBE2V2 APBB2 STX18 ATP6V1C1 ALDOA CLINT1 DUSP16 CNNM1 CTSC IPO13 ALDH7A1 ARPC5 FAIM2 CARMIL3 PLS3 TRIO TOMM40L CCNDBP1 ARL6IP1 SH3GLB2 SYNCRIP DDA1 ARL6IP5 CDH13 SUSD6 CLCN3 TP53INP1 WIZ ARHGEF5 COL27A1 STAT5A NUP205 IARS2 WDFY3 SMARCA4 BCAP31 MTRES1 GALT PPARG WBP4 VPS41 AGPAT5 ACAD9 MCTP1 MAPRE2 RPS10 CLTCL1 MYG1 RNF19A ATRN NLK CA5B LAMP1 SLC15A4 BBS2 EIF2AK3 HOXA3 SLC22A3 EPB41L2 RABGAP1L ANXA7 SGK1 IRAK2 DAB2IP FZD4 CNOT1 NT5C2 SASH1 PLA2G4B RAB7A SLC7A10 CTNND2 ZBTB44 SMC3 TRIM35 LSAMP BHMT PFKP RPS14 FEM1B COL5A1 DDX51 CRAT RPSA ID2 GMFB H2AX LMOD1 PPL WRN AZI2 ITM2B TK2 SPATS2 SBF1 ATP2B2 ANK3 TMCC1 AGO1 BIN1 SETD9 SNIP1 OPLAH FMR1 SNX6 RC3H1 CAB39L PODN OMA1 FNDC3B SENP6 PIGB SLC16A1 CISD1 EGR1 SCFD2 WDR81 DNASE2B FOXF2 NEK6 XPOT PAQR7 KPNA2 CTSD TEX10 TMEM63B TKT MYO1E BMPER ADIPOR2 STK16 APOA1 FILIP1 DNMT3A B4GALT7 CCL5 KIAA0319L ATP6V0D1 TRPC4AP ITGB1 MYO1D SDF4 USP5 CRYL1 MAN2A1 SLFN5 POC5 PITPNM2 NR2C1 ME2 MMGT1 LSM7 C4B SBDS CNST GAP43 ATP5F1A PLEKHG1 TOP2A RRAS2 OAF ANKRD13D PCNX1 CLNS1A ZNF26 REL FBN1 POLR2D PCDHA13 UBXN6 PRSS23 CCN2 ZNF512 ATP6V0A4 HTATIP2 EIF3F USP25 SPATA46 ANK1 SETD2 VAMP3 PARS2 SEL1L CAPN1 LDHA EIF3A SNW1 DONSON RER1 TNNT1 KDELR2 SLC35D1 PHF3 BTBD10 TMEM41B ANO8 IDS UBR3 THUMPD3 MAPKAP1 GSN DNAJC11 KMT5A FBXO30 HEXB CMBL RAB11B MMP2 RBKS ATG9B PHLDA2 ARFIP2 HIPK2 CRMP1 FAXDC2 MPZL2 PDSS2 ZMYM3 ESRP2 MFN1 CCND1 KLF9 RAB5A ACTR1A EGLN1 PLCL1 TBL1X DYNC1I2 MST1 RBBP7 TSC22D1 SARAF C1S DZIP1L KYAT3 ARRB1 RAB31 PDK4 RUNX1 ARID5A KLHL24 ECHS1 TMSB10 XPO5 NRP2 TRDN NUP62 PGRMC2 ABHD14B TSLIG3A FBN3 USP47 QKI ABCC2 FBXO7 HECTD3 FAM162A SIDT2 P2RX6 MFHAS1 LZTR1 NR2F2 RIOK3 CANX JADE1 TMEM38A ALG3 COPS3 PPP3CA TESC MOB1B GLG1 TADA2A PRXL2A TBK1 MAPK6 WDSUB1 VPS8 DDX41 ALCAM VAPB TXNDC12 PSMA1 CDH5 USP54 BCAS1 SH3BP5 MMRN2 GPR183 WNK1 IL6ST CKM MSTN HBE1 PGM1 ADH5 OSBP2 UNC5D CSNK1G2 NPRL2 PRPSAP1 TMEM168 TOP1 METTL25 HTRA1 EIF4G2 PIK3R2 GSTA1 RPS4X GCFC2 SRP72 AUP1 PANK4 DHPS RAB11FIP2 ENC1 NIPSNAP2 AKR1A1 PRELP CHMP1A ABHD3 DHRS7 ZFR ATP5ME ADCY9 NREP CYTH4 KCNG1 STAB1 SEC61G SEC23A CIB1 ABCA3 KIFC1 G3BP2 NME2 SSR3 EVA1B MAT2A RNASEH1 MAP3K7 C1QBP TLCD3A ELK3 SLC47A1 TALDO1 CLASP2 CANT1 CIZ1 PLCD1 SETD7 ZNF207 PPP6C ULK2 ATP6V1G1 TMF1 BRWD3 CSNK1A1 MAT2B NOL12 FBXL20 KBTBD3 TNFAIP2 ABAT CTDSPL TMEM115 FES RALBP1 TIA1 CRYZ PLPP3 MYO1B ZER1 TFG WSB1 FOXO1 RPS6KA1 ZNF282 TAS1R1 UPF1 ADPRH PGM5 ACADL ACSL4 LMNB2 SLC1A6 RPL39 COL4A2 MSRB3 PLK1 SDC2 TBCA STX7 RPN1 SAV1 NOMO1 IFT80 CAV2 ING1 ECHDC2 EXT1 CALM2 ERN2 TOMM70 POR SCD5 CCT7 OBI1 CIRBP ANLN LTN1 SLC6A4 PITPNB CSRP1 AARS2 ENPP2 SDHB HK1 PPA2 BCL6 PRRX1 MAN2B2 COLEC10 ATP13A2 FAU ITIH5 PPRC1 DHRS9 ABCC5 MCL1 TPPP3 HSD17B12 STK32C METRNL BTG2 TGFB3 CUL3 INTS6 ECI1 NPTN ZFP36L2 TOB2 CHMP5 GATD3 LAMA5 BHLHE40 RNF114 ATP6V0E1 IL34 RAPGEF5 TXN2 DLX6 NF1 CLIC4 COQ4 RBM5 RIPK1 COX5A RNF145 BLZF1 SMAD6 RRM2 NME6 PDS5B AFF4 KPNA3 KDSR IVD RPA2 DNASE1L3 RAB12 KDM1B PAFAH1B2 ATP5F1C SLTM NAMPT BCKDHA PACSIN3 ADCY2 ZBED8L CHPT1 PHKG1 PANK3 CLPX P4HA1 SH3BGRL SLC4A2 FAM117A RNF10 ITCH TRIM8 NCOA4 IDH1 FBXO3 IBA57 NHERF2 IPO5 ZFAND3 HMGB1 SCD TNKS SLC43A2 GULP1 CCDC12 HMOX2 COMMD9 IGF2R NID1 EPCAM TMCO4 IREB2 STT3B CDC42 NLGN3 MFN2 RPA1 STAU2 TUBB3 PNRC1 EXOC3 FAM53A SLMAP EWSR1 METTL27 MDH1 ZCRB1 USP7 TUBA3C RNF115 FNBP4 VASN PPP2R5A ECM2 PLK2 DBNL GEMIN5 B3GALT1 MPPE1 IRF2BPL THAP9 RNF185 NUB1 TMEM268 LINGO1 INA HLF FAM20C CPZ BLNK CD3E SERPINE2 NELFE PCDH18 RGS5 ACOT13 DDX55 PBX3 HSPG2 UBE2H GRTP1 RAB3A TIE1 ASS1 RASA1 COL3A1 AP3S2 PPP2CA RBM12B GSDMD FCHO2 KIF1C ATP6V0E2 RPL15 HSD17B4 CHGA MORN5 DPYSL2 TAP2 MANBA ATP5F1B RPL23A ARL8B MGAT4B FIGNL1 PRDX6 CDS2 SMURF2 XPNPEP2 ABCG2 ACLY SQSTM1 JUP HSF1 PHKB HOXC10 PTPN1 PPP2R3C AKR1B10 LOXL1 COG3 HNRNPH1 RAMP2 COMMD10 CHST11 LRSAM1 DNAJC12 EXOC8 PTCHD1 MAL2 KLC4 ADAM17 NUP35 DOC2B GPN1 GGA3 SLC35B4 ADAMTSL2 POLR2B CDK5R1 MTURN CPSF6 COPE CA9 ENOPH1 SDHD UNC5A GALE ARHGAP17 ABL1 SLC32A1 HERC4 USP40 IGFBP2 DLG2 P4HB RP2 STIP1 MSN MYO1C GBP6 EXOC4 ITGA5 SECISBP2 SCAMP4 SLC8B1 TMEM39A LAMA4 CCNL1 GAB2 LYPLA1 FAAH CALD1 NMT2 OAS3 GPX4 RCOR1 ANXA4 MMUT CYB5A KIF2A BNIP3L ARHGEF3 MKLN1 NTN1 BCL2 RHOC RABGEF1 RABL3 SF3B3 SOCS2 SCARB2 ENTPD2 CLK2 ATOSA AQP3 DUSP10 COX10 SEC31B PTGDS PSPH KCNC4 CDK19 ELP1 DYNC2LI1 LRBA EPRS1 HEBP1 KXD1 HCLS1 MDH2 NOTCH2 USP8 EPB41L1 PPFIA2 GPATCH8 VPS33B SAMSN1 IBTK LILRA2 RETSAT DHX38 PSMC4 FSCN1 DUS2 PTGR1 MAP7D1 COMMD4 LPL OLFML2A CRY2 KIRREL1 SCAP R3HDML CDKN1C HADHB DPT POSTN YWHAG SFRP5 AP3D1 SVOPL CYP2J2 NCKAP1 CELF2 IGFL2 HRH3 RAB5B RAB33A ARFGAP1 POLR1A JCHAIN ATP2B4 RNF111 PTEN MED23 WAPL COL1A2 ATG9A OPHN1 TLN1 TMEM119 ACYP2 USF1 SUMO2 SUCLG1 FADS2 CAB39 COL6A1 SIK2 THRAP3 PDIA3 SEC61A1 HSPA2 C19orf25 SLCO2B1 PVALB INTS7 MAP3K3 WWP1 CCNB3 TAX1BP3 ATP1B1 UGP2 CHERP ADIPOQ ZBTB17 SNX17 CCDC25 ZDHHC12 DPYSL3 MBNL1 PPM1B CLDN12 EHD3 KNDC1 CFAP410 NFKBIA PDGFB MCAM BOC ZDHHC5 ACY1 TMEM59L CRY1 TMEM50B SNRPE ESYT1 CLN6 GNA12 RPL35 RBM4 PRND SPRING1 SGIP1 MAP4K4 SLIT2 PUM2 SFTPA2 ATP6V1D DHX34 ARHGAP20 EIF5B CHAD ZDHHC9 KLF5 CNTN1 DGAT2 UBE2F EIF3E EEF2 CRISPLD2 KANK1 DLD TBC1D9B FCSK SHANK2 UBE2A DPP4 EHD2 NAB1 PDHA1 JAK1 ACOT7 XBP1 EIF2AK4 U2AF1 SYT17 SLC6A7 SH2B3 ZEB1 CCNI EMID1 CNOT3 HNRNPA0 MYH10 FSTL1 PSMB7 PMPCA SPHK1 SMARCC2 ADORA2A SERINC3 ACAA2 PPP2CB CDC25A STX6 UTP15 AGO4 GGTLC1 TIMP3 ADAM10 CYTIP ARPC1B LCP1 RNF20 PRKCSH PGD GOLT1B CAT GNAI3 RAB7B FMO4 ATP6V1E1 TNNC1 RAB1A ABCD3 BCAS3 MIER2 GFPT2 FLII CXXC5 IMPDH2 SLC35B2 OPN4 SNX2 FTSJ3 DBR1 WNK4 RASD2 FNDC1 TNPO2 KIF3A CCNB2 ZNF572 IQGAP1 JUN TIMM17A ITGA7 DERL1 E2F4 TOR3A WIPI1 DNAJA3 DDX47 EIF3M ISL1 FAR1 NFIL3 PHF12 TSN SERINC1 MTMR9 SAMD11 SDSL ANKRD13B SLC30A4 SMARCA1 BCAT2 DAG1 TTC17 POLR3F LRRC59 SH3BGRL3 CETN3 SNCAIP NCAPG ELL KCTD17 ARAP3 C7 MSTO1 PHACTR1 TATDN1 PAAF1 PGAM5 ANTKMT ST3GAL6 PPCDC RNF38 ANXA5 PPP6R3 PEPD INHA COL4A1 SEMA3C CAMK1D FABP4 EPHX3 NXN ELF1 NBL1 FDPS LARP1 LSM14A RAP2A TMEM64 BTF3L4 SYS1 ASB8 NXNL1 CYP4F11 EI24 PXYLP1 GZMB UTRN PFDN5 PFN2 PLXNA1 TSPAN5 PDE7B CDT1 ACOT11 STON2 PAG1 NFAT5 UBE2I GORAB CROCC CHD2 SYP MCOLN2 ATP11C PITPNA KIAA2013 DAZAP1 RNF141 SERPINB3 ERO1B PCMT1 SLC7A5 ITGB5 ACAT1 TMBIM4 RSPH9 APLP2 C1QTNF7 PDE7A AKR1B1 PDLIM1 KIRREL3 NSD1 NPNT EIF4ENIF1 PRMT5 PSMC5 F5 GLOD4 YIPF6 CYP17A1 OAZ2 TLK2 TSC1 MMD2 RBBP6 ETS1 MEMO1 CUBN PLEKHJ1 GPC4 ITM2A PGF DPP9 TIMM8A RHOA KDM3B FNDC3A GNB1 CIMAP1A DHDH RFXAP SLC22A23 SLC23A1 SOCS4 SKP1 SSR1 PNPLA2 JAGN1 SLC38A2 ZNF628 NAPA RSBN1 PMS1 CLTB CCDC124 TTC8 RBMX TMPRSS6 LMO2 TNPO1 DRP2 BLCAP GOLIM4 DNAJB6 GALNT18 XAB2 RNF14 LAMB2 SORL1 GALNT12 BDH1 ERP44 TNS1 TBC1D23 ABCB6 CTSS SCNN1G LRP12 PPIG BCLAF1 SEMA3F DDOST ACP2 RPL9 CNN3 TACC1 YES1 RTN4RL2 ERCC3 MEGF6 PLCG1 SRPRA NDRG1 GPI VIM PUS1 TMUB1 SSRP1 PTPRA ELMO2 RASL11A AKTIP ARHGEF11 GNB4 SYT15 PSMD1 TMCC2 BCL2L1 NFU1 HIF1AN AGR2

Column: 12864_2017_4035_MOESM7_ESM.xlsx-Upstream_Regulators_58_DE_genes-Additional_file_7_58_AR-DE_Upstream_Regulators_Revealed_from_RNAseq_Analysis_of_Abdominal_Fat_AbFAT_in_HG-LG_Cockerels_7_wk
Caption: RNA-Seq analysis revealed 2410 DE (FDR≤0.05; FPKM > 0.5) genes at **7**  Top canonical pathways and biological functions identified by Ingenuity Pathway Analysis of RNA-Seq analysis of abdominal fat in HG and LG cockerels (7 wk). A Microsoft Excel file containing 10 worksheets of the DE genes assigned by Ingenuity Pathway Analysis to top canonical pathways and biological functions [i.e., “Upstream Regulators, Acute Phase Signaling, Coagulation System, Intrinsic Prothrombin Activation, Extrinsic Prothrombin Activation, LXR/RXR Activation, Fatty Acid metabolism, Adipogenesis Pathway, Insulin Resistance, VEGF Signaling, and Protein Metabolism”]. (XLSX 81 kb)
Genes (58): CEBPB RUNX2 ESR1 SREBF1 IRF1 IRF8 BARX2 CSF1R HIPK2 SNAI1 PPARG IKZF1 WWC1 TOP2A PITX2 IRF7 STAT5B CALR KLF9 SOX9 MSC RBM14 MRTFB SREBF2 CCND1 NR2C2 KLF13 PPARGC1B FOS SPI1 STAT5A CEBPA NCOA4 AR PGR FOXO1 CITED2 XBP1 FOSL2 TWIST2 DEK HNF1B NKX2-1 LPIN1 NR2F1 KLF5 ZEB2 MYC WT1 GRHL2 KMT2A IRF5 LOXL2 NFKB2 VDR HTT GLI2 NFATC1

Column: 12864_2017_4035_MOESM7_ESM.xlsx-Acute_Phase_Signal_48_DE_genes-Additional_File_7_Top_IPA_Pathways_and_Biological_Functions_Identified_from_RNA-Seq_Analysis_of_AbFat_in_HG-LG_Cockerels_7_wk
Genes (48): MYD88 MAPK14 APOH IL1R1 NGFR A2M F2 MAP2K6 APOA1 HPX C1S SOCS5 FGA CEBPB C2 PIK3CD C1R C3 MTOR TF SOCS3 PIK3CB RBP5 ALB HRAS AHSG IL1RAP SERPINF1 MAPK11 FOS NFKB2 MAPK1 MAP3K5 RBP4 FGG CP TTR IKBKE HRG SERPING1 PLG C5 FGB RBP7 F8 AGT MBL2 SERPINF2

Column: 12864_2017_4035_MOESM7_ESM.xlsx-Intrinsic_Prothrom_Activ_12_DE-Additional_File_7_Top_IPA_Pathways_and_Biological_Functions_Identified_from_RNA-Seq_Analysis_of_AbFat_in_HG-LG_Cockerels_7_wk
Genes (12): FGB PROC F2 COL18A1 FGA F10 SERPINC1 FGG F13B KNG1 F8 F5

Column: 12864_2017_4035_MOESM7_ESM.xlsx-LXR-RXR_Activation_31_DE_genes-Additional_File_7_Top_IPA_Pathways_and_Biological_Functions_Identified_from_RNA-Seq_Analysis_of_AbFat_in_HG-LG_Cockerels_7_wk
Genes (31): TTR APOB NGFR KNG1 VTN IL1R1 HADH LCAT SERPINF2 FGA PLTP ACACA APOA5 LPL AGT FASN LYZ APOA1 IL1RAPL2 ALB MMP9 AHSG HPX RBP4 SCD GC NFKB2 SERPINF1 APOH IL1RAP LY96

Column: 12864_2017_4035_MOESM7_ESM.xlsx-Insulin_Resistance_71_DE_genes-Additional_File_7_Top_IPA_Pathways_and_Biological_Functions_Identified_from_RNA-Seq_Analysis_of_AbFat_in_HG-LG_Cockerels_7_wk
Genes (71): ADRB1 AR PLIN2 AMY2A LPIN1 APOA1 CA2 SELP TUB SOD1 F2 DGAT2 HTR2A TRIB1 ACSL1 VDR CPT1A IL1R1 GRIK1 LNPEP SLC27A5 PTGS1 HTT MYD88 ABCC8 CFD PCYT1A NOX3 STEAP4 PPARG PPP3CB CSPG4 SLC6A6 BLK ACACA IGF2 STEAP2 ESR1 PREX2 DPP4 FASN TGM2 HTR1A C1QA AHSG CXCL8 LCAT RBP4 AGT SOAT1 FOXO1 AGTR1 HADHA ENPP1 DEGS1 FAAH C3AR1 EIF4EBP1 ROCK1 SCD MAPK8IP1 SELE PRKCE BMP7 PRCP HNF1B ACACB LPL C1QTNF12 ACE CTHRC1
